Paper: PMC3443318
Source: Rummagene, which extracts columns of genes from supplementary tables. Genes are given as human symbols even where the study used another organism, and not in the table's order.

Column: NIHMS384974-supplement-1.pdf-16-Gene
Caption: remain stable throughout the cell cycle, SMC3-ac rapidly disappears during mitosis suggesting coordinated deacetylation (**Supplementary Fig. 1**)
Genes (30): CENPV PTPN18 SLC6A6 ID3 ZNF695 NIPBL ATP10D HPDL RPL19 NMB BBS9 SNX30 PAPSS2 ARL8A PCDHGC5 JDP2 ARHGAP24 JADE3 LTB TRERF1 ADCY1 CXXC1 FGD6 RHOBTB3 FNIP2 KIFAP3 TSPAN12 ZNF608 ACTB ROBO1

Column: NIHMS384974-supplement-1.pdf-20-Unnamed_0
Caption: remain stable throughout the cell cycle, SMC3-ac rapidly disappears during mitosis suggesting coordinated deacetylation (**Supplementary Fig. 1**)
Genes (56): AK4 LNX1 GPER1 CCNG2 PODXL NUP35 IFIT1 KIT ADAMTSL1 TRNP1 SFR1 B9D1 SLC16A4 ANKRD9 C11orf96 CTSC SEMA4B DEMA1 CFH CPA4 TENM2 PI16 KLF2 POLB ITGA7 ATP23 ABLIM1 CD9 PYGL NEURL1B NETO2 RDH5 PIK3IP1 TSPAN13 ST6GALNAC5 PPP1R3C AOX1 TMEM160 NDNF KIAA1217 CFAP68 CCL26 NES NICOL1 SLC35F2 COMP C3 TRIM5 CNTN3 RNF182 KIRREL3 TEK FAM24B TP53INP1 MATN2 NAP1L3

Column: NIHMS384974-supplement-1.pdf-21-Unnamed_0
Caption: remain stable throughout the cell cycle, SMC3-ac rapidly disappears during mitosis suggesting coordinated deacetylation (**Supplementary Fig. 1**)
Genes (64): SIPA1L2 MMP1 NR4A1 SCIN THBS2 ITGA11 SERPINB2 AKAP12 SULF1 BCL6 ZNF521 SGK1 PCDH10 SMOX BEX1 FZD8 CDC42EP2 NTN4 PODN TRPC4 GREM2 APCDD1 CXCL8 STC2 ELOVL4 PTGER3 RFLNB IER3 AMIGO2 ICAM3 AP1S2 FGF7 CHRM2 PENK CEBPD GABBR2 LOXL3 NAMPT SOCS3 SECTM1 DPT WNT5A AHR CLDN11 EPGN GRPR OLFM2 CDH2 CXCL3 CNIH3 OSR1 STC1 CEMIP SEMA5A FAM43A MC4R WNT2 UCHL1 NID2 IL11 NTM CCN5 LIN7A TFPI2

Column: NIHMS384974-supplement-1.pdf-22-LUM
Caption: remain stable throughout the cell cycle, SMC3-ac rapidly disappears during mitosis suggesting coordinated deacetylation (**Supplementary Fig. 1**)
Genes (62): FUOM TNFRSF21 IRS1 GREB1L H2AC4 DPP4 DUSP6 GREM1 LYPD6 ABLIM3 SLC7A11 MKX TENT5A NNMT CXCL2 USP53 TMEM200A ZDHHC14 S1PR2 GLMP TMEM158 SHISAL1 CHAC1 PRDM1 ETHE1 CCL2 GPATCH11 SLC38A1 PSG1 ENPP1 NECTIN3 DHRS3 LAMB3 MON1A SVIL SLC16A7 UPP1 PID1 RUNX2 CPXM2 PLEKHF1 INHBA IFITM1 GASK1B CTHRC1 COLEC12 ADM2 PRICKLE3 ADM NFIL3 COL14A1 PDGFRA FAM217B ADGRL4 CYP27A1 SNAI1 LMCD1 MAMLD1 VLDLR NDUFAF6 TUBA3C CREB3L1

Column: NIHMS384974-supplement-6.xls-ACTB_RPL19_norm_all_genes-Sample_cartridge; NIHMS384974-supplement-6.xls-ACTB_RPL19_norm_all_genes-Unnamed_3
Genes (74): TNFRSF13C PAPSS2 ROBO1 PDS5A TSPAN12 MAP3K5 KIFAP3 FGD6 ZNF695 STAG2 FGFR1 SIN3B METAP2 RAD21 NFATC2 NMB RPL19 HDAC8 CD86 ZNF608 NCAPH2 PTPN18 ARL8A SMC4 MAU2 HPDL SMC1A NFATC1 TRERF1 ESCO2 MYC SLCO4A1 MAPK1 NCAPD3 SMC2 SKAP2 RUNX1 JADE3 ADCY1 STAG1 ACTB THYN1 BRMS1L SMC3 SNX30 ID3 TNFRSF17 ESCO1 RUNX3 RPP25L LTB TNFSF13B BBS9 CXXC1 GPBP1 TNFRSF13B NCAPG2 ATP10D SERPINI1 SLC6A6 MYCL RHOBTB3 JDP2 PIK3R1 CENPV CAB39L ARHGAP24 PDS5B GSPT1 SQOR LTB4R SLC43A1 MYCN DDX55

Column: NIHMS384974-supplement-6.xls-Normalized_genes-Sample_ID
Genes (27): HPDL ARL8A PAPSS2 SNX30 ID3 JADE3 ATP10D CENPV SLC6A6 ZNF608 PTPN18 NMB BBS9 RHOBTB3 LTB RPL19 JDP2 ADCY1 FGD6 KIFAP3 TRERF1 ROBO1 CXXC1 ZNF695 TSPAN12 ACTB ARHGAP24

Column: NIHMS384974-supplement-6.xls-Control_vs_NIPBL_differences-Calculation; NIHMS384974-supplement-6.xls-All_Pts_SD_from_Norm-Sample_ID; NIHMS384974-supplement-6.xls-NIPBL_SDs-Sample_ID; NIHMS384974-supplement-6.xls-Expr_level_weighted_NIPBL_varia-Sample_ID
Genes (25): NMB ATP10D HPDL ZNF608 LTB SNX30 ZNF695 CENPV JDP2 ROBO1 BBS9 SLC6A6 PAPSS2 ARHGAP24 FGD6 TRERF1 KIFAP3 PTPN18 CXXC1 ID3 JADE3 RHOBTB3 TSPAN12 ADCY1 ARL8A
